Gene lists read by software from the paper's tables and supplementary files (Rummagene). Names were converted to human gene symbols, whatever the organism studied; row order is not kept.

Genes (15): EP300, GAPDH, GAR1, HAS3, IGF2BP2, IGF2BP3, KDM5B, MAP3K13, METTL14, NHSL2, RNF34, YTHDC2, ZBED11, ZEB1, ZFHX3
Column: CAS-115-2931-s001.docx-0-Primers

Genes (10): EP300, GAR1, GPR137B, MAP3K13, NHSL2, RNF34, RPL6, ZBED11, ZEB1, ZFHX3
Column: CAS-115-2931-s001.docx-2-targetgene

Paper: PMC11462971
